Source: Rummagene, which extracts columns of genes from supplementary tables. Genes are given as human symbols even where the study used another organism, and not in the table's order.

Genes (176): CFAP61, ADNP, HIPK4, DLG4, DYRK1A, BBC3, ARMCX5, EML1, ZC4H2, SACK1D, SLC5A3, RTL8C, FLYWCH1, SCRT2, WDR24, COG1, TRIP11, MDGA2, RAB3A, TOX4, TSPYL2, G6PC3, MAGED2, PROSER3, CRIP2, TBC1D16, CSNK1D, B4GALT5, NPTXR, DNAAF9, KCNC2, ZSCAN5A, BTBD6, PRMT7, PLPPR2, RALBP1, CSNK1G2, ARG2, CDH3, NPEPPS, MED26, SH3KBP1, P2RX6, RMC1, RBM11, ULK3, PDXDC1, MESP1, TMEM266, IPO5, PDHA1, MC1R, VSTM2L, TRMT2B, RAB3D, GGT7, NPIPA7, HEATR3, RAP1GAP2, C12orf43, LTK, ARK2N, EPN3, ASPG, PPP1R12C, AFG2B, RTL10, RAI1, ZNF821, TMEM97, TMPRSS9, MACROD2, MMP24OS, FMNL1, ABR, LHB, CALB2, TRMT6, LRRC4B, PHF20, TMUB2, CMIP, URB1, SGSM1, ZNF667, CALR, SRSF6, SLC9A6, YPEL2, CAMKK2, ACTR5, GTPBP3, KLHL33, HS3ST2, UNC45A, BRMS1L, TANGO6, NETO1, PSPC1, AP3B2, CCDC177, KCNC3, PLCB1, BAIAP3, EXOC3L2, CITED1, ZNF711, KLK5, MAZ, TMEM38A, PNMA6A, KCNE2, DDX28, CILP2, PPP6R1, CA4, LRRC37B, RAE1, ZSCAN1, BORCS8, SCARB1, MPPED1, TIGAR, CDC6, PITPNM3, SLITRK4, DZIP1, SYNJ1, MAPT, ZNF653, SHD, SULT4A1, NPAS1, SEC23B, ZNF597, RFPL2, RBM23, PLXDC1, MBTPS1, ZSCAN18, UTP14A, PIK3R2, HSFX1, YEATS4, ZC3H12B, LRFN3, PBX4, SENP8, SMPD3, OR2C1, CCDC92, RASL10A, NSMCE3, NUDT11, PIP4P1, CFAP20, PRKCG, PHKB, SYT5, KPNA2, NALF2, TOMM34, SUGT1, PGBDF, TMEM186, INSM1, RIOX1, LRRC49, ASXL3, NOP56, CYP24A1, MEIS3, CTCF, CAPRIN2, LYPD5, SEC14L4
Column: elife-70779-fig8-data2.xlsx-Raw_enrichment_results-Unnamed_1225
Caption: of the adjusted p-value of each term. See also Figure 8—source data 1 and **Figure 8—source data 2**  Enrichment results of the genes in the consensus module (colored ‘turquoise’)

Genes (177): ZNF222, FAM219B, SEC23A, TMEM38A, ARVCF, RRN3, TOP1, BRSK1, CRK, CHTF8, VMA12, PHLPP2, SAMM50, DNAJC28, EARS2, PIP4P1, PSMD7, DNAAF2, PRMT5, ZFP90, INSM1, SLC30A4, PBX4, PPP1R16B, GPRASP2, IFNAR1, P2RX5, ATRN, SKA3, THAP10, SSBP4, MOCS3, HLCS, CAMKK2, OSBPL8, ZNF14, NRIP1, SH3KBP1, ATXN7L3, SLC7A4, BRI3BP, KLK7, PTPRA, L3MBTL1, FERRY3, KCNS1, LIN7B, CCL3, ZNF653, PARP6, ANKRD29, PEAK1, CARMIL2, MEIS3, IFT38, SLC8A3, KREMEN2, ZFP92, SYNJ1, PABPC1L2A, DHX40, PCDH19, GRK3, SUPT16H, TFF3, PCSK2, FOXK2, HDAC5, MESP2, FBXL16, SGSH, RAD23A, PMM2, DEGS2, VAPA, CD99L2, CAPS2, CSNK2A2, TOX3, CHRNA7, ADNP, GNG7, SLC25A14, DLG3, RAB3A, MARK4, FAM110A, PTGR3, SYT5, FHL1, SYN3, ZSCAN18, TMEM179, KLK10, CRHR1, CNMD, AR, PIGS, LONP2, TOM1L2, DOK5, PLCB4, BBC3, ELAVL3, HS6ST3, YBX2, RHBDL3, TTI1, CDH24, KIAA0753, ZNF582, CDH13, RAB22A, NCAN, HOMER2, LGMN, SLC35E4, LRRN4, TANGO6, RCCD1, EGLN2, KRT23, AP1B1, KCNMB4, ARK2C, SULT4A1, RDH11, DLGAP4, HSDL1, LRRC37A, NALF2, STK24, TRO, DBNDD1, RAB37, FSD1, DENND5B, NOL4, MMP24, RNF34, SMIM10L2B, UNC13A, TUBB3, SYNE4, TEDC1, ZNF329, NAPB, ARSG, APPBP2, CBX6, PRRT2, KPNB1, RPAP1, ZNF470, CACNG7, TMEM35A, NPHS1, NAPA, REM2, GSS, CHAF1B, SMPD3, BTBD2, ESRP2, CACNA1G, ACOT4, SIN3B, RPS6KA3, ECSIT, CRIP2, SLC24A3, ASPDH, UNKL, CACNB1, AFF2, MAGED4B, ZNF174
Column: elife-70779-fig8-data2.xlsx-Raw_enrichment_results-Unnamed_1226
Caption: of the adjusted p-value of each term. See also Figure 8—source data 1 and **Figure 8—source data 2**  Enrichment results of the genes in the consensus module (colored ‘turquoise’)

Genes (179): WARS1, PCDH8, LOC122526780, C19orf73, SSTR2, FBXL20, NNAT, OSBP2, CLCN7, VAPB, BMP2, MPND, GNAL, SEZ6L2, ALDOC, USP51, SLC37A1, ARHGAP36, TMEM185A, IDS, PARD6A, DHRS11, TANGO2, INO80C, PKMYT1, RTL6, LINGO1, ZNF714, TTC39C, NACC1, ZMYM3, GNG13, SLC26A11, CLTC, AACS, CCDC106, ADAD2, ERVK3-1, ZNF329, USP25, RNF34, GART, GALR1, KDM2B, MEIS3, NECAB2, GINS3, SIM2, ZNF219, AMN1, B9D2, LARGE1, LAMP5, CAMKK1, SACK1D, SCG5, RSPO4, PTPRR, ZNF653, ZNF14, PIGT, PTPRT, RAB40B, NAA20, FGF9, LZTS3, RPP25, LRFN3, PLA2G15, RAD51AP1, ALKBH6, SLC35G6, ECSIT, MAP1S, SYNDIG1, USP7, RAB2B, KLK10, HROB, ZNF667, NIPA2, OXGR1, UBFD1, AP3D1, PNPLA5, LRRC4B, CTXN2, BMERB1, UBE2S, GID4, KLHDC2, DRP2, DEF8, SLC43A2, N4BP1, MAGEH1, PRC1, CBX7, ZNF821, NLRC3, HAPLN4, C17orf75, CBLN4, OSBPL8, CELF6, OCEL1, SARM1, MMP24OS, KCNG1, CNKSR2, CDH3, SYT1, BABAM1, ADISSP, DOC2B, PJA1, BCAS3, SEZ6L, ZNF597, NEFH, IGLON5, FAM156A, THUMPD1, KLHL10, VPS39, ZNF441, PNMA1, MOCS3, TM9SF2, ADAM21, REX1BD, ARL17A, CEP170B, GABRQ, GLG1, CA10, TMEM191C, FGF13, BTBD1, GDPGP1, ATP2B3, ERCC2, ST8SIA5, MBOAT7, GPRASP3, SCARB1, TRAPPC6B, ZNF541, MRPL10, CHGA, CDH24, SMIM17, RPGRIP1L, RUNDC3A, UTP4, TRMT2B, ZFP90, RBM23, SSBP4, SMIM10L2A, FADS6, BFSP1, DLG3, SLC8A2, TEDC1, CHTF8, ZNF223, ACTN1, NAPB, SLC7A8, SPPL2C, IL11, MAP7D2, NR2E3, SLC16A2, SPAG4, DIRAS1, DYRK1A, FITM2
Column: elife-70779-fig8-data2.xlsx-Raw_enrichment_results-Unnamed_1227
Caption: of the adjusted p-value of each term. See also Figure 8—source data 1 and **Figure 8—source data 2**  Enrichment results of the genes in the consensus module (colored ‘turquoise’)

Genes (178): FBXO33, ENTPD6, OLFM4, SLC12A6, INSL3, LDAF1, EIF1AX, NDUFA9, ABHD8, BRI3BP, ZNF774, TMUB2, ZNF410, RBM12, POLR2A, NCAM2, SLC7A8, MRM1, RPH3AL, ATP2A3, TBCD, POLR1G, SPIN3, TMEM74B, AHNAK2, ZNF235, PTRH2, HPS4, CHMP1B, PLCB1, TOM1, PPFIA3, SP6, ZNF106, SLC9A6, IFT38, CDH3, UBE2S, TMEM35A, INSM1, PPP1R3E, ZSCAN22, UBE2L3, CHTF8, DDRGK1, SCAMP5, SLC7A6, ATP1A3, SUPT16H, TOX3, IER2, ABCC1, SLC39A6, CLIP3, FAM222B, HS6ST2, ZNF628, PSMD7, TIMM8A, KCNG1, PBX4, COX11, KCNN1, CHODL, PAK5, KDM2B, ZSWIM9, DCTN5, KCNJ6, MYO15A, ZNF441, NSDHL, PEG3, COG1, MBTPS2, KCTD2, ATP9A, UBXN6, PKNOX1, RAP2A, NIPA2, ADAM20, RBBP9, DRG1, LRRC37A, GPR173, GFOD2, THOP1, TMEM59L, JSRP1, SYNDIG1, ACLY, ZNF584, TMEM132B, SYNE4, ZMYM3, SLC38A8, WNT3, WFDC2, GALNT16, NDRG4, KPTN, ZNF69, AFF2, TM6SF1, ARIH1, SPAG4, EPN1, KCTD13, PGAP3, ZNF649, PDZD4, FTO, FAM171A2, CACNA1H, HSFX1, CABYR, HDHD2, NALF2, SLC5A3, THOC5, CLDN6, SLC8A2, ZFP28, VPS33B, RHOF, BEX1, NIP7, ZNF493, UTP4, TOX4, NPTX1, HLCS, TUBGCP5, SRSF6, SHANK1, NONO, DUT, PSMD11, HAS1, KCNG2, MED31, GNAS, MEAK7, SERINC3, TLK2, MGAT3, MOAP1, PRMT5, AURKA, WDR25, CDC25B, IDH3A, TOP1, FAABTP, MAPK8IP3, LIN7A, ELL, RILP, VSTM2L, NUP50, CCDC188, PCCA, ZNF93, ZNRF1, SLX4, LENG9, VCPKMT, SENP8, NAV3, PNPLA3, RLIM, ECSIT, CPAP, PIGS, BICD1, USP51, HAPSTR1
Column: elife-70779-fig8-data2.xlsx-Raw_enrichment_results-Unnamed_1228
Caption: of the adjusted p-value of each term. See also Figure 8—source data 1 and **Figure 8—source data 2**  Enrichment results of the genes in the consensus module (colored ‘turquoise’)

Genes (175): DNASE1L1, IPO5, CLIP3, ZNF74, KLK7, NIPSNAP1, ZNF233, ACOT8, ZNF549, ZNF208, ZNF554, ACACA, APMAP, NLRP2, TRAP1, TRHDE, GRIN2A, TIPE1, FLOT2, TTI1, UBE2G1, DOC2A, ZNF66, PARP6, RPA1, PNMA3, ZNF69, CCDC106, LRRC57, FAHD1, NEXMIF, CHAF1B, DBNDD1, NAPB, PRKCB, MN1, TOX2, CDH24, REX1BD, SLC17A7, PHF20, EDN3, APP, SNAP25, USP10, AACS, SLC39A9, TANGO6, ADCYAP1, AFG3L2, U2AF1, DDA1, ZNF878, CA4, DNM1L, TPSB2, C17orf100, DHRS13, ZNF529, PTPRT, ZNF385C, JPT1, SLX4, COPS2, ATP8A2, IDS, PTCHD1, DNAJA4, DYRK1A, ZNF521, RAB2B, MEIOC, NOB1, TTC9, NAPA, CSTF1, SLC22A17, NALCN, NONO, DLG3, TUBGCP5, UTP4, ZNF132, ZNF14, REM2, PYGB, HCN4, FAM161B, PANK2, SYT1, RPGRIP1L, SPIN3, LIAT1, L3MBTL1, FOSB, ZNF213, GALNT8, PPP2R1A, FBXO22, PIK3R2, KCNN1, ZFP1, GTSE1, UBR7, LDOC1, RPTOR, MIEF1, ZSCAN2, LRRC37A2, CRYM, TCEAL1, CACNA1A, FGD1, CTIF, TMEM143, GLA, PPFIA2, CNKSR2, ZFP64, KCNK15, GNAO1, UNC45A, JAG2, RTL8C, EIF4ENIF1, SV2B, LPCAT4, LRFN5, ANKEF1, RHOF, ZNF574, ZNF470, CDK5R1, KLHL26, SLC66A2, MOCOS, SEC23B, GLG1, ATXN7L3, BEGAIN, PPP1R3E, MAGEL2, RBM12, CYB561, CDKL1, LINGO3, KPTN, FKBP1A, SAMM50, ALKBH5, TMEM132C, THAP11, PSMD3, ATP9A, PCDH20, ZXDB, DNAAF9, IGSF5, ZSCAN5A, NFE2L1, CITED1, GOT2, BCL7A, ZNF628, TERF2, RPRML, PRMT7, MBTPS1, YPEL1, DOP1B, RAB37, RASD2, SENP3, HLF, CD99L2
Column: elife-70779-fig8-data2.xlsx-Raw_enrichment_results-Unnamed_1229
Caption: of the adjusted p-value of each term. See also Figure 8—source data 1 and **Figure 8—source data 2**  Enrichment results of the genes in the consensus module (colored ‘turquoise’)

Genes (179): SLC25A42, SLC24A3, SLC7A8, ADAMTS5, ATRN, SRSF6, ACE, CERK, PHF20, EDC4, B3GNT4, CDH8, CRABP1, RRP1B, ZSCAN5B, SPNS2, TMEM143, RUNDC3A, TMEM266, EPS8L1, ZNF180, GALK2, UBE2I, NPTN, SLC6A15, STK24, PPM1F, ZNF28, EFNB3, RAB3A, KCNA1, PISD, PABPC1L2B, KLHL34, PNMA6A, ZNF582, TMPRSS9, KCNH4, AMFR, RNF6, IDS, AP1G2, ZFP64, ENTPD6, ATF7IP2, MAP3K9, HSDL1, ZNF416, NPIPA7, CACNA1I, DHRS13, APPBP2, SIRPA, ZSWIM4, TRAP1, RTN4RL1, ZNF592, TOX2, TOX4, SMIM17, COQ6, DYM, AMER1, GABRQ, PLEKHD1, CELF6, ISM1, ZNRF1, BTBD3, GGA3, RCCD1, ZNF324, SYNGR4, ZNF526, AARS1, RBM23, LSM14B, MEIOB, ATP6AP1, GTPBP3, FGF14, HAUS2, MAGEL2, ZDHHC15, KPNB1, FHOD3, NUDT14, PIK3R2, SACK1G, SEZ6, NHSL2, KIAA0513, SLC32A1, HAS3, ADAM11, FOXRED2, ZNF91, ASIC2, ZNF682, LPIN2, MMD, FTO, SCARF2, NANP, SAFB, VAT1L, RBFA, ZNF563, MAGED2, CEP76, GLT1D1, YWHAB, OTUB2, PITPNB, PRRG3, TERF2, DLGAP4, SYNDIG1, BCL7A, ARL17A, SIM2, GJD2, ADCY9, ZNF556, UBE2Z, ARMCX1, VPS53, PRDM15, NDN, ZNF529, NAPA, RAB9B, EEF2K, FADS6, CYP24A1, NF2, MDGA2, ZNF382, SMPD3, ATL1, EPN1, TMEM132C, EIF2S3, SLC9A6, PARVB, ZNF324B, DOC2B, ZNF878, RAPGEFL1, PRMT1, KCTD1, OPA3, CACNG3, ZSWIM3, TLCD3B, RNF24, ZMYM3, ZNF263, HEMK2, ZNF430, DLK1, KLK10, ARHGEF9, YARS2, UNC13A, KLHL1, ATXN7L3B, ST8SIA2, CRTC1, SLC22A17, TADA2A, MYADM, BAIAP2, LIN7A, TMEM185A, SLC37A1, ASGR1, GDAP1L1, RAE1
Column: elife-70779-fig8-data2.xlsx-Raw_enrichment_results-Unnamed_1230
Caption: of the adjusted p-value of each term. See also Figure 8—source data 1 and **Figure 8—source data 2**  Enrichment results of the genes in the consensus module (colored ‘turquoise’)

Genes (179): STK35, SHISAL1, NDUFAF5, SLC12A5, PPP1R3E, CDH2, ADCY9, REM2, CPT1C, BAIAP3, ZNF714, UBQLN2, TEKT5, TMEM132D, ZNF681, CD276, ADISSP, PKNOX1, ZCCHC18, WFDC2, HLCS, GIT1, NTRK3, GRIN2D, PVALEF, DACH1, PJA1, SNRPN, GLT1D1, PPFIA2, IGLON5, DYRK1A, HSP90AA1, RTL5, SLC27A2, ZNF582, DDX28, ASB12, SEZ6, SYNGR4, CHTF8, ZCCHC3, ST3GAL2, LIN52, ADNP2, RAB3A, NDN, PRC1, KCNH6, ARMCX2, NONO, PRKCG, DHPS, PTCHD1, PALM3, GABRQ, TM9SF2, ZNF280B, ZNF667, HSD11B1L, HOMER3, DLG4, ZNF563, APMAP, EFTUD2, ZNF324, FHL1, GRB2, GNAO1, NIN, CELF4, CHD3, ZFP1, CHRNA5, KLHL22, TMEM132E, INSM1, ZNF541, CDIN1, ZNF468, CORO7, PABPC1L2A, UBL4A, PRR14L, BEAN1, SS18L1, DOK5, ZNF829, PMEPA1, NCAN, SGSM2, KCNC2, ATP6V0A1, ZSCAN5B, TM9SF4, TFF3, CD99L2, ARMCX3, BCAS3, TOMM40, CARMIL3, MRPL10, RWDD2B, ADSL, MAGEE2, B3GNT4, CCDC177, TMEM62, DDX24, GATD3, NPIPA9, NOB1, UNC13A, DUSP14, TEX30, WIPF2, SIPA1L1, ADRA1D, ZNF134, TIGD7, TMEM185A, TSPAN19, PKP2, CDYL2, ARIH1, MAPK3, SEH1L, GSE1, PYGB, BTBD6, PNMA3, KCNA5, DIRAS1, PHOSPHO1, AP1G2, TBC1D22A, WNT3, FAM174B, PPP1R12C, GDAP1L1, GEMIN4, B9D1, PDK3, KCTD2, SYNGR3, MAP1S, ACTR5, CCDC157, MYBBP1A, NUDT21, HEMK2, VPS33A, ZKSCAN2, ZNF567, NDRG3, QPCTL, PDE4C, DLGAP1, L3MBTL1, FITM2, CYP24A1, RPH3AL, EPB41L1, LIPG, ZNF304, RASL10A, ADAD2, GSK3A, TASP1, ATP2B3, NOG, CDK8, ZNF57, ZFP90, PEAK1, KCTD17, FAM171A2, DNAAF2, POLR3E
Column: elife-70779-fig8-data2.xlsx-Raw_enrichment_results-Unnamed_1231
Caption: of the adjusted p-value of each term. See also Figure 8—source data 1 and **Figure 8—source data 2**  Enrichment results of the genes in the consensus module (colored ‘turquoise’)

Genes (179): ENTPD6, DMXL2, KIF21A, WFDC1, AP2A1, SLC37A1, EFNB2, SLC6A15, TOX2, CTSA, CDC6, TVP23A, COASY, TAB3, UNKL, AKAIN1, RNF112, ZNF839, CCNDBP1, NSDHL, VPS33A, G6PD, NAP1L2, INSL3, TMSB15A, PDK3, ARK2N, NALF2, U2AF1, OGFOD1, AIRE, NHSL2, DSN1, ZSCAN5A, CENPN, NTHL1, DHPS, CD99L2, EVPL, SLC25A17, PRKACA, ZNF726, PNCK, PRNP, C16orf95, NAPB, ZNF570, NEFH, ZNF551, MZT1, NANP, CORO7, CCDC47, DYRK1A, CRIP2, SEC14L6, DMWD, FBXW9, GRIK1, SP6, DENR, VPS53, MAP1S, SNURF, DNAJA3, LRRC28, DEPDC5, ESRP2, SSTR3, ZNF208, ESCO1, WASF3, MYO5B, NUP50, INSYN1, THOP1, LDOC1, MYADM, ZNF493, TNPO2, HS3ST4, CBLN4, CHRNA3, PNMA6A, CIC, B4GALT6, OSBPL8, SLC22A17, YBX2, LINGO1, CDC25B, UTP4, ADAT1, ALOX15, CMTM1, ZNF830, CYTH2, CPNE6, GLTPD2, GDE1, LTBP2, DET1, PPP4R4, TMEM132D, KCNK15, PCCA, SSBP4, MAGEE1, PRDM15, GNAZ, RPRML, TTC3, MEIS2, ZC4H2, GSS, EXOSC6, BBS4, JPH4, GRIN2D, AMFR, ZBTB45, CDR2, SPOP, DGKE, RBM23, IL34, RIMBP2, ACBD4, KCNAB3, DOK5, ZNF48, PI4KA, CITED1, MACROD2, ZNF174, CILP2, MNT, MEIOC, FSCN2, LONP1, KLHDC2, TBC1D8B, SHC2, GGA3, ZNF667, NRSN2, CDH3, HRH3, RAB22A, TBC1D3L, PDE4C, ABHD12B, ZNF749, RGS6, TIMM22, CD27, ZFP28, ZSWIM9, ZXDB, SUGP2, PPP1R16B, METTL2A, SLC6A4, CDH22, GIT1, ARMCX2, DLGAP4, ZNF77, TAFA5, VPS33B, KITLG, SLC8A3, ZNF829, CACNG7, CLPTM1, VSIG10L, PRRG3, NOP56, SYT5
Column: elife-70779-fig8-data2.xlsx-Raw_enrichment_results-Unnamed_1232
Caption: of the adjusted p-value of each term. See also Figure 8—source data 1 and **Figure 8—source data 2**  Enrichment results of the genes in the consensus module (colored ‘turquoise’)

Genes (179): HAS1, HS3ST2, GNAS, PNPO, CBLN4, SPRED1, UBOX5, PCSK2, DENR, REX1BD, ATRX, LYSMD4, NEURL4, PRKCG, YWHAH, ABCD2, CABLES2, MCTS2, VSTM2B, DNAJA3, LYSMD2, SLC23A2, GAREM1, KPNB1, MMP24, CDH13, XK, EPB41L3, PPP6R1, AP5S1, TRIM9, FBXO31, PJA1, CORO6, AMER1, PNMA6F, GSG1L, SLC47A1, GABRB3, KLF5, ZNF671, ZNF569, LIG3, FBXW9, VAC14, ZNF675, GALR2, KCNN1, MAST1, NUDT4, ADGRL1, AURKA, MLLT1, REXO5, PKD1, PDZD4, TLK2, PRMT5, SIPA1L3, PAFAH1B3, TFF3, ANKRD34C, TLE5, PABPC1L2B, TEDC1, SLC16A2, CMTM4, YWHAB, ST13, STOML1, ARMCX5, TRAF3, DCAF4, RMI2, AARS1, HAS3, NDRG3, AFF2, SMIM17, ZNF470, NONO, ZNF597, TUNAR, DBF4B, TRIB3, DNASE1L1, ZNF772, ZNF582, NIP7, ALOXE3, PRDM15, GEMIN7, ARHGDIA, HUNK, SYT1, ZNF556, TMEM143, RTBDN, TIAM1, ZCCHC3, VSTM2L, NALCN, MESP1, PYGB, CACNG8, HCN2, AKAP1, HCN4, CALB2, MMP17, HAP1, GABRQ, ARK2C, SSBP4, MINK1, VCPKMT, AP1G2, GPR179, CFAP410, KAT7, TP53RK, SV2B, GEMIN4, NUDT21, FRMPD3, HEXIM1, BEX5, ZSCAN29, AREL1, ELFN2, SLC35E4, RAP1GAP2, RASGRF1, DCAF11, VAMP1, MLX, PKNOX1, SYNDIG1, VAT1L, TSPAN19, PLA2G15, ARMC6, ATF5, ADAM20, FLRT3, RTL5, ZNF689, MPP1, DHRS2, MBD1, ABR, CCDC62, PIK3R2, ZNF335, IDH3A, GRB2, SCN4A, TTPAL, GLTPD2, GPR12, LMTK3, SERPIND1, RIMBP2, NALF1, SLC35D4, PBX4, MOV10L1, RIMS4, BCR, SACK1D, RRP1B, CLCN7, CDIP1, MEAK7, MYPOP, ARL2BP, NIPSNAP1, SIRAL2, NF1
Column: elife-70779-fig8-data2.xlsx-Raw_enrichment_results-Unnamed_1233
Caption: of the adjusted p-value of each term. See also Figure 8—source data 1 and **Figure 8—source data 2**  Enrichment results of the genes in the consensus module (colored ‘turquoise’)

Genes (177): EDN3, KLHL26, MAFG, ASXL3, TXNDC16, CCNE1, USP31, ZC4H2, TMED3, PEG3, PIK3R2, GPRASP1, RMC1, TTI1, ATP2B3, AKAP8, C14orf132, AKAP10, URB1, TRPM2, ZNF549, CA7, C19orf12, AURKA, TNPO2, PCSK2, LDAF1, PSPN, PABPC1L2A, PDXP, MINK1, TBKBP1, CALR, XKR7, ST8SIA2, GINS1, RASGRP1, CDKL1, NFE2L1, CDH22, NRSN2, MESP2, ELL, USP10, ATP6AP1, PANK2, KLHL10, PRR19, EVPL, ZNF726, CDS2, NECAB2, YWHAB, BFSP1, OTOGL, SLC25A42, ADAM11, MTMR4, ZFP28, ABCB9, RFPL2, NTS, CDH24, HES7, DSN1, LRRC37B, MBOAT7, PHLPP2, RTL5, CHTF8, TMSB15A, IPO4, FASTKD5, U2AF1, SYNGR4, MMP17, ZFYVE1, CYB561, CDIP1, ZNF28, DLG3, RAD51D, OGFOD1, SERINC3, TFF3, HEXIM2, ZNF473, IFT38, GTSE1, AMN, OSBP2, P2RX5, KCNB1, RAB26, C17orf107, BRSK1, CERS3, GID8, DPF1, RAB3A, SMIM17, ZNF540, CARMIL3, NIPA2, IFFO1, TUBGCP4, DRICH1, ST8SIA5, SNAP29, ISLR2, TMOD2, TOP1, CRK, UQCC1, GNA11, L1CAM, SKA1, PDXK, SOCS7, JPH4, PABPC1L2B, RLIM, PGK1, ARHGAP28, MAPK8IP3, TOMM34, TERF2, ULK1, UCHL3, SLC6A4, L3MBTL2, TMEM185A, DENND6B, USP12, GABRA5, POLRMT, CDYL2, ZNF93, NLGN2, SBK1, CIAPIN1, TLE6, IL34, CSNK2A1, CACNG4, ENTPD6, PRPS1, MRPL42, GLOD4, ZSCAN1, SLC37A1, BRCC3, DNAJA4, JPH3, TSPAN7, FGF14, MAST1, SULT2B1, SLC7A6, TXNDC11, CACNG8, LIG4, CSTF1, RETREG3, RNF157, NSDHL, PPP1R37, DYNLT3, CABP7, ACYP1, NPTN, NOVA2, ITGA3, MED6, MGRN1, CFAP119, SLC2A13
Column: elife-70779-fig8-data2.xlsx-Raw_enrichment_results-Unnamed_1234
Caption: of the adjusted p-value of each term. See also Figure 8—source data 1 and **Figure 8—source data 2**  Enrichment results of the genes in the consensus module (colored ‘turquoise’)

Genes (177): PPP5C, VSTM2B, TM9SF4, ZNF711, BLCAP, ZNF682, TSC22D3, TSHZ3, RTBDN, CYP1A1, SLC38A8, REX1BD, TP53RK, ZNF468, GPRASP2, DPF1, MAPRE2, RASL11A, ZNF470, NTN4, WIZ, ACE, ZNF416, ZNF835, GLYR1, NUP93, ZNF821, KLHDC4, WDR4, NLRC3, GRIN2D, SULT1A2, KIAA0513, LRRK2, CENPN, LMO7, ATP6AP2, ZDHHC15, SLC37A1, ATL1, RAB3A, PTGIS, GSKIP, TEX30, TRIB3, PDK2, POLR2C, ZSCAN18, TLE5, CPNE6, TMEM145, ESRRB, P2RX6, FAHD1, TUBG1, CASKIN1, GDPGP1, FAM174B, RAE1, MBOAT7, CACNG1, SLX9, AR, HDHD2, MINAR1, CAMKK1, EPOP, PUS1, TUBGCP5, USP22, CHGB, PABPC1L2A, MRPL10, VAC14, CRYM, IFNAR1, C17orf107, CAMTA2, PITPNM2, NF1, KITLG, SLC7A8, LBHD2, STX1B, PKIG, LEO1, PFAS, RSPO4, SLC32A1, LZTS3, SLC43A2, RNF215, EIF4ENIF1, RRAD, CERK, PDE4C, TCP10L, IRS2, HOMER3, CARMIL3, PYGB, ASB7, CHRNA4, SPHK2, GATD3, LSM14B, GALR3, BORCS8, LIN7A, NOTUM, KAT14, PDXK, GALR2, NLRP2, CCNE1, WFDC2, UBE2Z, FMNL1, PNCK, ZNF749, SLC35G6, NLE1, PTPRM, MRM3, RIOX1, CRABP1, RAD23A, TP53BP1, DCC, UTP4, CD276, NOB1, EFTUD2, GMPR2, ULK1, BLOC1S3, ZMYM3, GPRASP1, GABRG3, PHF20, EARS2, PRPSAP1, CITED1, TOMM34, DNASE1L1, SLC25A41, GPR137C, PTPRT, SMG8, TTC9, CHIC1, PNMA3, ANKRD29, ZFY, RANGAP1, ACR, SPINT2, MGRN1, PRRG3, VPREB3, SYN3, DBP, FGF22, CELF5, GDI1, RNF24, KCNC3, GPR176, FARSA, ZC3H7A, RHOT1, PIANP, CSTF1, ACLY, IL11, PRMT7, NANP
Column: elife-70779-fig8-data2.xlsx-Raw_enrichment_results-Unnamed_1235
Caption: of the adjusted p-value of each term. See also Figure 8—source data 1 and **Figure 8—source data 2**  Enrichment results of the genes in the consensus module (colored ‘turquoise’)

Genes (175): SLC35E4, ATP2A3, ARL2BP, ZIK1, RHBDL3, TTC39C, SULT1A1, TMED6, KCNQ2, ACOT8, ENTREP2, UBL4A, TGM1, PNMA6A, CHRNA5, PKNOX1, ADARB1, TRMT6, TIMM22, CAMTA2, ZC3H7B, SMIM17, POLR2A, MAGEL2, RDH13, TSHZ3, GABRQ, IRF2BPL, SULF2, GALNT9, CALB2, GSE1, TUBG2, SAMD14, SLC2A11, PTMS, NANP, LARGE1, ADRA1D, AIRE, CHIC1, GPRASP2, PPFIA2, NHSL2, WDR4, NIN, PNMA6F, SLC32A1, NACC1, KCNS1, ARHGEF7, EIF5, NDEL1, MTRFR, TMEM59L, APBA2, PABPC1L2B, LMAN1L, CATSPERG, ZNF845, DNAJC28, SS18L1, GLYR1, FZR1, VN1R1, CRHR1, EFNB2, PALM, PDZD9, MBTPS1, ACTR5, DEPDC5, SLC35E1, EPB41L1, SP6, TM2D3, ACSL4, KCNH6, FARSA, PPP1R3E, ASMTL, RASL10B, MYCBP2, NUDT4, SSBP4, MAP1A, ANKRD54, ARNT2, CNTN1, CSNK2A1, PEG3, ZNF329, DDRGK1, VRK1, CALR, TBC1D22A, ZNF668, PDZD4, C19orf12, GDPD1, MARK4, GATD3, SMPD3, RAB12, LENG9, POLR3F, RSL1D1, VAPB, SUGP2, ACBD4, KCNK15, MAGEE2, MAP3K9, SLC39A6, NCAN, USB1, CA11, UBE2S, GARIN5A, CRB3, PHOSPHO1, GNPNAT1, CTIF, ZNF774, SLC7A4, AMDHD1, ANKRD27, CDH13, NAGPA, C20orf203, DBP, KPNA2, GPRASP3, CNFN, TMEM74B, TOX2, FLT3, RILP, TPX2, RAC3, CTU2, GDI1, MLST8, UBFD1, MBD2, PIP4K2B, MAPK6, RLIM, KCNH4, RNF157, KCNJ12, EIF2AK4, MEIOB, PUS1, SLX4, ZFP3, INSYN1, CASK, RAE1, LRRC28, DCAF11, SLC9A5, EXOSC6, CELF5, PNMA8A, ZNF626, PSMD7, UBE2O, KCNJ14, LRRC37B, B4GALT5, CHM, SLC9A7, NALF2, ACOT4
Column: elife-70779-fig8-data2.xlsx-Raw_enrichment_results-Unnamed_1236
Caption: of the adjusted p-value of each term. See also Figure 8—source data 1 and **Figure 8—source data 2**  Enrichment results of the genes in the consensus module (colored ‘turquoise’)

Genes (176): BOLA2, CITED1, BAG5, TLNRD1, PMEPA1, HEXIM1, TEX29, C17orf75, ASPDH, PPP1R16B, RPA1, HSDL1, BCL11B, TRIM72, FUT1, SLC16A2, ALG1, MMP15, ZSCAN22, NALF1, DNASE1L1, ARSG, BMP4, SLC22A17, FASN, FITM2, DIAPH2, ZSWIM3, ARSL, GGNBP2, TAFA5, SENP3, PCBP3, UBE2G1, CDK16, SLC6A15, DNMT3B, YWHAH, ADORA2A, ZNF549, XKR7, PPP1R9B, NAGPA, ZNF628, PPIP5K1, CRK, MISP, GART, SLC24A3, ANKRD27, RDH13, U2AF1, COASY, KRABD4, CYGB, TDRD12, PRPSAP1, MYH10, PRNP, MED26, MTCL1, MOCOS, GSPT1, IER2, PIGT, ELK3, KCNB1, IPO4, TOM1, SCEL, SIPA1L1, HAPLN4, ZNF304, NECAB2, ZNF575, ZNF66, TAF4B, GNAS, UNC45A, RHOT1, CYTH2, RAD23A, LASP1, EEF1A2, BCAS4, ENTREP2, MFSD12, DISP2, ABHD12B, CX3CL1, CDT1, CEMIP, SLC16A8, MTUS2, SPPL2C, GGN, TRAP1, LRRC36, GPR162, EEF2K, ARHGDIG, ERCC2, ARMC6, AARS1, GALNT9, PPHLN1, CHRNA3, YPEL2, G6PD, CERS3, UBL4A, NEXMIF, TUBB4A, ACTR5, CPLX3, CALR, ATP2B3, ST8SIA3, NXPH3, LRRN4, PNPO, SYNGR3, DYM, ZNRF1, DCTN5, PHLPP2, PNMA8B, GPRASP3, CCNE1, ZFP90, ZNF530, TERF2, SRXN1, ZMYM3, ZFP3, GLG1, PGP, PABPC1L2A, RABGGTA, HRH3, MYADM, ATRX, NSMCE3, EPS8L1, CCDC47, CIPC, MRPL42, RBBP9, NLK, NDN, CFAP410, PITPNM3, PAK3, SNPH, CA11, RIMS4, KLHL26, PKNOX1, BCL2L10, DLGAP4, POLE, OSBP2, BECN1, AIRE, TEF, SBNO1, ELL, DNAAF9, FZR1, DDX3Y, C16orf95, PNMA1, ZFP92, TMEM191C, VN1R1, STOML1
Column: elife-70779-fig8-data2.xlsx-Raw_enrichment_results-Unnamed_1237
Caption: of the adjusted p-value of each term. See also Figure 8—source data 1 and **Figure 8—source data 2**  Enrichment results of the genes in the consensus module (colored ‘turquoise’)

Genes (180): PKIG, AP1G2, SOX1, ST3GAL2, NDRG3, ZNF584, EPN1, HEXIM2, SPNS2, CBFA2T3, DDX55, PYDC1, PPP1R12C, NLGN4X, RCCD1, KIAA0753, PGK1, ZNF410, P3H3, NTHL1, OTUD7A, SUGP2, KITLG, PABPC1L2B, ZFP1, ADAD2, USP11, SEC23B, RHBDL3, SLC5A3, GMPR2, XYLT2, PLPPR3, DPH1, ZNRF1, OBI1, TULP2, DNMT3B, UPB1, CABLES2, HSD11B2, CYP46A1, PRICKLE1, GOLGA8H, NONO, COL6A1, SULT1A4, ZNF134, CFAP410, SPATA2, STMN3, GNB5, METTL22, VAT1, CFAP20, SNURF, WFDC2, U2AF1, FBXO31, STRC, ADCY9, MCOLN1, CDH22, B4GALT6, FOSB, TMSB4Y, NTN4, ALG1, PIP5K1C, FKBP1A, PGAP6, NSMCE3, RRP1B, UBE2O, FUT1, RAB22A, SYN3, TMEM184B, TRPM2, PCDH19, GH1, TCEAL1, EIF4ENIF1, RCVRN, MFSD12, ATRN, SPRED3, ZDHHC15, PNCK, SLC16A2, SLC7A1, PWWP3B, HTR2C, SLC25A42, LIG4, TRIM9, ZNF416, MLX, ZNF749, CDKN3, SLC9A7, KNSTRN, PGAM5, MAP1LC3A, TM6SF2, PDXK, YWHAB, RYR1, FAM110A, CSNK1D, FXR2, POLE, TOP1, CIAPIN1, IKBKG, STAC2, NACC1, NEDD4L, RGS6, LMTK3, PITPNM3, ADNP, GPATCH1, ZNF821, POLR3E, EPS8L1, SLC23A2, STARD5, SPOP, TMEM97, PSMD11, ASB7, CDH3, TLNRD1, KIF3B, MXRA7, NOP9, RNPS1, MAPK1, XRCC1, MAGEE1, SACK1D, FHOD3, TMED3, CACNA1A, ZDHHC22, CFAP61, UBL4A, AARS1, PRR15L, LRRC4B, TMEM59L, TMEM38A, SHISA9, G6PD, SLC38A8, DHRS11, ULK3, SLC43A2, RASD2, LRRC37A, CALM3, DHX40, SSTR2, EDN3, ZNF772, CDK17, REX1BD, ZNF430, MOV10L1, TDRD12, PRKCG, BMP2, ISLR2, MYO5B, CHP2, DESI1, PPP1R13B, TSHZ3, RALBP1
Column: elife-70779-fig8-data2.xlsx-Raw_enrichment_results-Unnamed_1238
Caption: of the adjusted p-value of each term. See also Figure 8—source data 1 and **Figure 8—source data 2**  Enrichment results of the genes in the consensus module (colored ‘turquoise’)

Genes (175): NECAB3, HDX, CSTF2, G6PD, TGM1, C20orf203, CELF4, C17orf75, FAM117A, MATK, SIM2, PGAM5, ARMC6, MPP1, TULP2, ADISSP, CORO7, PRR14L, RETREG3, KCNK15, CDR2, ZSCAN5B, CDK5R1, TMEM59L, PRKCB, CHRNA7, PDXK, LRRC37A2, CLTC, RYR1, SPATC1L, BAHD1, MRTFB, PRC1, WDR88, EPN3, STARD5, PTPRT, FBXL20, BCR, COG1, SARM1, ZNF134, MINAR1, NHSL2, DACT3, VAPA, PDZD4, DNAJC5, TDRD9, MAGEE2, ACACA, SCN4A, GRP, FAM219B, MBTPS1, DSN1, ZNF132, ZNF778, CCDC92, RBFOX2, KCNS1, EML1, NAPB, PABPC1L2A, ANKRD27, CACNG8, GCH1, IL13RA2, FAAP24, GAS7, ZNF843, ST3GAL2, NBR1, ANKLE2, TANGO6, ZNF551, SGSM1, STS, PGK1, SHANK1, BCAS4, CTSA, LSM14B, NFE2L1, CAPN12, VAPB, SYT5, ABCA3, KCNJ4, IER2, DCAF4, SUMO3, IL34, RILP, APAF1, EFL1, TM2D3, GID8, OPA3, RRP1B, JPH4, PPP1R12C, RAB11FIP3, NAA20, PRKACA, GNG2, RSPO4, KCNE2, PSMD7, CYP1A1, CDS2, JPH3, SIN3B, GGT7, CSNK2A2, PANX2, NUDT4, TMEM63C, METTL22, BORCS8, NPIPB12, MBD1, IKBKG, MFSD11, TOP1, FAM161B, RNF128, NDFIP2, MEI1, CACNA1A, MAP3K14, NYNRIN, KCNG1, F7, LOC122526780, PUS7L, CAMSAP3, UBL3, TMEM186, CDK16, IRS2, FOXK2, SPHK2, ZNF549, SGSM2, ZDHHC15, PLCB1, PIP5K1C, GNB3, STK35, PKD1, SHBG, GABRB3, POLR2C, MED16, CYGB, AMDHD1, YJEFN3, MYO5A, CRTC1, LARGE1, GATD3, TP53RK, ADAT1, ASXL3, MYBBP1A, WFDC1, CTCF, TRIM69, KIAA0753, LHB, ZNF714, IRGQ, SYN1
Column: elife-70779-fig8-data2.xlsx-Raw_enrichment_results-Unnamed_1239
Caption: of the adjusted p-value of each term. See also Figure 8—source data 1 and **Figure 8—source data 2**  Enrichment results of the genes in the consensus module (colored ‘turquoise’)

Genes (177): GLTPD2, KLK10, CPEB1, ADARB1, ZNF41, NNAT, UNC119, KLHDC4, HNRNPL, IL34, VAC14, DLG4, WDR88, DNAJA3, TOM1L1, DNASE1L1, RAB40C, LRRC37A3, PDXK, RPA1, OCEL1, ARK2N, PPP6R1, RAB26, C19orf73, ABAT, ANKS1B, CRNKL1, ZNF551, TRMT2B, ADPRHL1, TMEM117, DOK4, GRK3, GNAS, TMC2, SLX9, WDR44, RABGGTA, GABRA5, PGBD4, ARNT2, SRSF6, TADA2A, RIMS4, RAB40B, MBOAT7, SORD, CARMIL2, HLCS, MPP1, SV2B, ARHGDIG, RASD2, PTRH2, STXBP6, SLC1A6, CACNA1A, ANKLE2, KATNAL1, SLC25A42, ADNP, LRP3, MRPL42, PARN, ZFYVE1, R3HDM4, JOSD1, NGB, DENND6B, ARL4D, ANKEF1, TRMT6, ELK1, ZIK1, ASPG, FAAP24, CPLX3, MAZ, DBP, L3MBTL1, GINS3, CPNE7, TMEM74B, RTL5, VAT1L, RPS6KA6, FOXRED2, ZNF335, RFPL2, CAPN12, ZNF493, PIGT, APMAP, ALOX12B, MSL1, FKRP, CILP2, KLHL26, SULF2, DNMT3B, DCC, RAB37, ASIC2, TPTE2, UBE2Z, ARHGEF7, AIRE, TUBG1, ZNF512B, FRMPD3, SLC2A11, CLEC4G, COQ6, SS18L1, SCG5, MNT, ZNF222, GLG1, TJP3, MAP1LC3A, CDC25B, MXRA7, LOC122526780, GATD3, ZNF324, ZFR2, HS3ST2, CCDC32, RAB9B, SREBF2, L1CAM, ZNF671, MEX3B, MEAK7, BRCC3, USP5, MGAT5B, WDHD1, PMM2, MAGEE1, ZSCAN5A, CRHR1, PCNT, LHB, KAT7, NAPG, DKC1, CACNG3, HSDL1, PSMD11, KCNQ2, CHIC1, NCAN, TXNDC16, ZNF416, SCO1, ARPP19, MMP24OS, QPCTL, SLC5A2, CHAF1B, ATP9A, MAPRE2, RNF152, SUGP2, SLITRK1, ZSWIM4, PCDH19, CCNF, HAS3, DEGS2, ELK3, CARMIL3, RPP25, SHROOM2, ARL17A
Column: elife-70779-fig8-data2.xlsx-Raw_enrichment_results-Unnamed_1240
Caption: of the adjusted p-value of each term. See also Figure 8—source data 1 and **Figure 8—source data 2**  Enrichment results of the genes in the consensus module (colored ‘turquoise’)

Genes (177): FBXO34, PARD6A, SLITRK5, DUSP3, PHOSPHO1, TNFRSF11A, RBM12, IL17RA, PGRMC1, ULK3, TSC22D3, DMWD, CHRM5, CDIP1, CA11, KISS1R, CDK5R1, ZNF530, CRTC1, SEZ6L, PRR36, ATP6AP1, PGAP6, CHIC1, KATNB1, WFDC2, ZBTB45, LENG9, CFAP410, BRSK1, BABAM1, NECAB3, LIN7B, HRH3, MATK, ZNF223, PIGS, ALOXE3, KCNB1, IGLON5, AKAP8, GPATCH1, CA4, YWHAB, GSS, KCTD17, ADARB1, YBX2, ATCAY, RHBDL1, SNPH, ZNF630, NELL2, SIM2, UBE2L5, ZNRF1, SLC25A42, CASKIN1, ZSWIM4, NOP9, TK1, FBXO27, SYN1, RGS9, EARS2, AIRE, IGSF5, TBCD, ENO2, CLCN4, CDK17, SPATA2L, CHTF8, TMEM35A, ADPRM, PALM3, PVALB, SLC39A6, AHSA1, NTN4, JMJD6, ZCCHC18, ZNF711, LSM14B, SYN3, ENTPD6, ZNF671, CALB2, DUSP14, ITGA3, SLC17A7, GPR137C, PRRT2, AP3B2, RIOX1, HNRNPL, RAPGEFL1, MPHOSPH8, MED31, KRABD5, ST8SIA2, MBD2, ZNF208, NOP56, GNAL, RTN4RL1, PGK1, SLC16A2, CPNE6, PCBP3, ARHGAP35, CYP24A1, CDYL2, INSM1, FADS6, SCARB1, USP7, DCUN1D2, COX11, MEAK7, RAP1GAP2, TEDC2, CEMIP, BMP2, MAPK8IP2, L3MBTL1, NPTXR, LRP3, ZIK1, DNAJC5, GPI, TEX29, CTU2, ZKSCAN2, MINK1, WARS1, TOX2, TNFRSF13C, ZNF582, NSF, RAB39B, TMEM132E, USP10, GOT2, GABRG3, PBX4, CSTF2, ARK2C, SAMD10, CCR10, NOVA1, NOMO1, SLC12A6, GATD3, DUOX2, ATRX, BRCC3, UNC13C, EFL1, RPUSD2, GDI1, BORCS8, KCNG1, MAPT, IL11, FBXO22, CABIN1, BLTP3B, AP5S1, TMEM179, ZNF587B, VSTM2L, LIN52, TM6SF2, SLC12A5, ISM1, DNASE1L1
Column: elife-70779-fig8-data2.xlsx-Raw_enrichment_results-Unnamed_1241
Caption: of the adjusted p-value of each term. See also Figure 8—source data 1 and **Figure 8—source data 2**  Enrichment results of the genes in the consensus module (colored ‘turquoise’)

Genes (175): GFOD2, TNK1, ADORA2A, NMRK2, GNPNAT1, SLC35F4, CILP2, SHANK3, TMEM266, CBX6, TMLHE, TTI1, PVR, STEEP1, PCBP3, C17orf107, CNTNAP1, DPH1, ZNF667, MAP1LC3A, VAT1L, TIMM8A, PDCD2L, HS3ST4, PGS1, TIMM50, PTGIS, ZNF512B, NPAS1, PLCB1, CABLES2, ZNF587B, CDC6, MGRN1, UBE2S, HOMER2, PCDH19, ZNF91, MAP2K4, PALM3, NXPH3, PSPC1, BRI3BP, ZNF830, TCEA2, ACOT4, CPEB1, ZNF814, CEP170B, TMPRSS6, FANCA, SUMO3, HES7, COCH, CFAP410, FAM174B, ALDOC, WDR24, TOMM34, SOX1, CSTF2, UTP4, FBXO27, TOX2, TMEM35A, ST8SIA5, KCTD2, TASP1, ARL17A, USB1, P2RX5, MOCOS, SS18L1, ELK1, RLIM, PRKACA, C17orf100, WIZ, HAPSTR1, PGK1, ZCCHC2, NAPB, PYGB, ACOT8, RAB39B, TRPM2, AFG2B, SYNDIG1L, WDR7, GAS6, RAD51, CDT1, PDK2, PGBD4, ALKBH1, SOCS7, TGFBR3L, HOMER3, HLCS, SCAF1, HAS1, SMIM45, RDH13, TRIB3, ASIC2, ACTR6, ZNF551, BORCS8, ZFR2, MYZAP, CDH22, PDXDC1, MFSD11, SLC16A2, MYPOP, FTSJ1, CHMP1B, RBP5, MPP3, FAM219B, KIAA0513, NYNRIN, APPBP2, PHLPP2, FKBP1A, MMP24OS, UBL4A, ASPHD2, RADX, PRDM15, GPI, APAF1, ZNF14, LARGE1, AMDHD1, ZNF530, DOK5, CDH8, GRIN2A, CDIPT, PHF20, ABHD8, DCAF11, SLC38A1, HCCS, TLNRD1, WDR25, LPCAT4, CENPN, SSTR3, COL6A1, TBC1D24, DZIP1, UBFD1, APBA2, CACNG5, HSPH1, GDI1, ATP9A, MLST8, QTGAL, C19orf73, FUT1, WNT3, HLF, ZNF267, IL11, RAB11FIP3, TMEM121B, GDAP1L1, NCAN, ACSL4, PANK2, POLR2E, PTPRA
Column: elife-70779-fig8-data2.xlsx-Raw_enrichment_results-Unnamed_1242
Caption: of the adjusted p-value of each term. See also Figure 8—source data 1 and **Figure 8—source data 2**  Enrichment results of the genes in the consensus module (colored ‘turquoise’)

Paper: PMC9005191 (part 106 of 167)
